Paper: PMC13715063
Gene lists read by software from the paper's tables and supplementary files (Rummagene). Names were converted to human gene symbols, whatever the organism studied; row order is not kept.

Column: v1.xml-TABLE_2-Biomarker
Genes (5): ITGB2 DDC GFAP NPTXR MMP10

Column: ALZ-22-e71866-s001.docx-0-Antigen; ALZ-22-e71866-s001.docx-2-Assay
Genes (36): BACE1 ITGB2 NPTX2 MOG SMOC1 EIF2AK2 DDAH1 NGF SCG2 S100B SNCAIP DDC LRRK2 SDC4 AGER MMP10 BMP7 NPTX1 FOXO3 NLGN1 VSNL1 RTN4R GFAP HLA-DRA ITGAM ENO2 SYT1 NPTXR KLK8 WWOX CLSTN3 GDNF GLRX STX1B OMG TP53

Column: ALZ-22-e71866-s001.docx-1-Assay
Genes (25): NPTX1 GDNF CLSTN3 DDAH1 SMOC1 OMG SCG2 NPTX2 GLRX KLK8 MOG ITGB2 SMOC2 GFAP RTN4R NGF ITGAM VSNL1 SDC4 DDC S100B AGER ENO2 BACE1 NPTXR
